Paper: PMC7131892 (part 59 of 222)
Gene lists read by software from the paper's tables and supplementary files (Rummagene). Names were converted to human gene symbols, whatever the organism studied; row order is not kept.

Column: NIHMS1554664-supplement-Sup_DataSet_5.xlsx-GO_MS-Unnamed_121
Caption: top of the list by performing an incremental enrichment analysis (Methods, see Supplementary Data 4–**5**)  Supplementary Data 5 Gene ontologies of brain disorder risk genes based on cMAGMA
Genes (51): ALX1, ARFIP2, ARHGEF38, ATE1, BRK1, CACNA1A, CDK5R1, CEP120, CHMP1B, CPSF3, CREB3L1, CUBN, EGFR, FANCD2, FBXO4, GABRR1, GLI3, GLMN, GRIK1, GTF2A2, HSPA8, ID3, IFT54, IKBKB, ILDR2, ITGB3BP, JUN, KIF25, KMT2B, LIMK1, LPL, MYL4, MYO1D, NEK2, NEK6, PDE2A, PLA2G1B, PPIF, PPP3CC, PTPRD, PUM1, PYDC2, RIOX2, SEPTIN2, SNAI1, TBX3, TSNAXIP1, UBC, USP44, WNT3, ZGLP1

Column: NIHMS1554664-supplement-Sup_DataSet_5.xlsx-GO_MS-Unnamed_122
Caption: top of the list by performing an incremental enrichment analysis (Methods, see Supplementary Data 4–**5**)  Supplementary Data 5 Gene ontologies of brain disorder risk genes based on cMAGMA
Genes (49): AGO4, ANP32E, ATG2A, BAG3, BRIP1, CHD7, CHRNB3, CYP4F22, DKK1, DR1, EHF, ENG, ENSA, EPHX2, ERLIN2, FBXW4, GPX1, GRIN1, GRIN2B, GYS1, INVS, ITGB3, KCNK3, KDM4C, KRT8, LY6H, MEA1, MPRIP, MTCL1, MYH2, OCA2, PGAM5, RBM25, RPS6KA1, RPS6KB1, RYR1, SART1, SEPTIN4, SETD2, SFRP2, SLC17A8, SOD1, STPG4, THBD, TLE3, TPM2, UBASH3B, ZBTB7B, ZFP36L2

Column: NIHMS1554664-supplement-Sup_DataSet_5.xlsx-GO_MS-Unnamed_123
Caption: top of the list by performing an incremental enrichment analysis (Methods, see Supplementary Data 4–**5**)  Supplementary Data 5 Gene ontologies of brain disorder risk genes based on cMAGMA
Genes (46): AKAP13, AKAP5, AMBRA1, APBA1, ARID1A, BPTF, CD28, CES2, CGB2, CHRNA6, CLIC4, CRB2, CRY2, DNAL1, EGFR, EML2, ENO3, EREG, FBXL15, GMEB1, GNAQ, HOXB4, KAT2A, KCND3, MTMR4, MYC, PDLIM1, PER1, PKLR, POGZ, PPP4R1, PTPRK, PYDC2, RELB, RGS21, SMC2, SMNDC1, SPACA4, STK11, SULT1A1, SWAP70, TH, TRPM2, TUT4, VPS16, ZFHX3

Column: NIHMS1554664-supplement-Sup_DataSet_5.xlsx-GO_MS-Unnamed_124
Caption: top of the list by performing an incremental enrichment analysis (Methods, see Supplementary Data 4–**5**)  Supplementary Data 5 Gene ontologies of brain disorder risk genes based on cMAGMA
Genes (45): ACSF3, APP, ATF6, BMP4, CAMKK2, CARF, CARM1, CCR4, CCT8, CDK5RAP2, CEP97, CUL2, DAB2, DHX34, DVL1, EIF2B5, FUT7, GFI1, GIT1, GOSR2, GPC5, HTR3B, INS, KCNE1, KHDRBS1, KLC1, LHB, MYBPHL, NUMB, PARP1, PDCD6IP, PIH1D1, PRKCE, PTPRN2, RAI1, RPAP2, SERPINH1, SLC9C1, TADA2B, TBX1, TLK2, TRPM6, TTLL5, UGT2B15, VAT1

Column: NIHMS1554664-supplement-Sup_DataSet_5.xlsx-GO_MS-Unnamed_125
Caption: top of the list by performing an incremental enrichment analysis (Methods, see Supplementary Data 4–**5**)  Supplementary Data 5 Gene ontologies of brain disorder risk genes based on cMAGMA
Genes (43): ADIPOQ, ALOXE3, ARGLU1, ARPC1A, CASQ1, CCL11, CCNE1, CDK1, CGB3, CNTN2, DSCC1, EPHA5, ETV6, GATA3, HNRNPA2B1, INIP, ITGB1, ITLN1, KCNK7, KLF7, LAMTOR1, LMO4, NCKAP1L, PINK1, PIP4P2, PLCB1, PRF1, PSMD3, PTK2B, RPL19, RPS27A, SHC4, SLC6A4, SMARCC1, SOX9, SULT1A2, SYNCRIP, TMEM214, TRPV4, TUBGCP3, WNT7A, YWHAE, ZNF281

Column: NIHMS1554664-supplement-Sup_DataSet_5.xlsx-GO_MS-Unnamed_126
Caption: top of the list by performing an incremental enrichment analysis (Methods, see Supplementary Data 4–**5**)  Supplementary Data 5 Gene ontologies of brain disorder risk genes based on cMAGMA
Genes (44): ABL2, ALAD, ALOX12B, AMH, ANK3, APOA2, BMPR1A, CEMIP2, CENPC, CHD2, CLEC4G, CREG1, CYP26C1, CYP2B6, DDX39A, EFEMP2, EN1, EWSR1, FLCN, ITGB1, KAT2A, KCNH6, LAMP1, LYNX1, MRPL51, MYH4, NUMA1, OVOL2, PENK, PFKFB2, PFN1, PIK3CA, PPM1J, PRKD2, PRR5L, RAB5C, RNF43, SBDS, SHCBP1, STAR, TCF12, TCP1, TRIM32, UBE2D3

Column: NIHMS1554664-supplement-Sup_DataSet_5.xlsx-GO_MS-Unnamed_127
Caption: top of the list by performing an incremental enrichment analysis (Methods, see Supplementary Data 4–**5**)  Supplementary Data 5 Gene ontologies of brain disorder risk genes based on cMAGMA
Genes (41): ACVR2A, ADIRF, ALOX15B, ASF1B, BDP1, CCDC47, CD109, CD226, CENPS, CFL1, CRH, CYP2F1, DLG5, ESRRB, FGF8, GAS1, HES5, HSPH1, IFI16, KCNE3, MACF1, MKKS, MMD, MORC3, MTRF1L, NCOA2, NDUFC1, NT5C, NUSAP1, PAN2, POU2F1, PXYLP1, RPS19, S100A8, SEPTIN1, SGCA, SLC8A1, TES, WDR83, YWHAE, ZPBP2

Column: NIHMS1554664-supplement-Sup_DataSet_5.xlsx-GO_MS-Unnamed_128
Caption: top of the list by performing an incremental enrichment analysis (Methods, see Supplementary Data 4–**5**)  Supplementary Data 5 Gene ontologies of brain disorder risk genes based on cMAGMA
Genes (42): ARNT, ATG7, AURKC, CDC37, CNOT12, EXOC3, FLNB, GABRA2, GRPEL1, KCNA3, KIF23, KLF15, LAMTOR3, LSS, MRPL18, NODAL, PCP4, PPEF2, PSMD11, PTGR3, RGMA, RHOD, RIT2, RNASEL, RND2, RUVBL1, SERP1, SHPRH, SOCS1, SRSF6, SUPT7L, SYBU, SYMPK, TAF1L, TBC1D20, TRPC1, TRPV2, TUBGCP6, WT1, YTHDF2, ZFHX3, ZMIZ1

Column: NIHMS1554664-supplement-Sup_DataSet_5.xlsx-GO_MS-Unnamed_129
Caption: top of the list by performing an incremental enrichment analysis (Methods, see Supplementary Data 4–**5**)  Supplementary Data 5 Gene ontologies of brain disorder risk genes based on cMAGMA
Genes (42): ACSM2A, CIT, CRTAM, CYP2A13, DBNL, DHX9, DLGAP5, DMAP1, DNER, EIF2S2, FBXW7, GJA1, HEYL, HOMER1, HOXB6, KCNA2, KCNQ3, KIF18A, LBH, MRPL2, MXI1, MYO1B, NLRC5, NTM, OR2A4, PLK3, PPP2R2B, PRKAR1A, RAD9B, SACK1E, SLC30A5, SMURF2, SNRNP27, TAF1A, TCF7L2, TERF1, TGFB1, TUBGCP4, UBE2D3, VPS11, ZFP36L1, ZFYVE9

Column: NIHMS1554664-supplement-Sup_DataSet_5.xlsx-GO_MS-Unnamed_130
Caption: top of the list by performing an incremental enrichment analysis (Methods, see Supplementary Data 4–**5**)  Supplementary Data 5 Gene ontologies of brain disorder risk genes based on cMAGMA
Genes (43): ABI1, ACTR2, AREG, CLCN3, CNR2, DGAT1, DNAI1, DRD3, DUSP2, DVL3, GPC6, GPR6, GRIA4, GTF2F1, HAX1, HSPA8, IKZF1, IQCF2, IST1, KCNG2, LIF, MSX2, MYO5C, MYOCD, NTF4, PDE2A, PFN1, PIK3R2, PKN1, PPARGC1A, RC3H1, RNF111, RYR3, SEMA5A, SGPP1, SH3PXD2B, SIDT2, SPMAP2, TBX20, THY1, TNFAIP1, TNP2, UBC

Column: NIHMS1554664-supplement-Sup_DataSet_5.xlsx-GO_MS-Unnamed_131
Caption: top of the list by performing an incremental enrichment analysis (Methods, see Supplementary Data 4–**5**)  Supplementary Data 5 Gene ontologies of brain disorder risk genes based on cMAGMA
Genes (43): ADRA2A, AKR1C1, ANGPT1, ATG2A, B9D1, CDK2, CENPU, CYP4F2, ENY2, EXOC7, FOXK2, GSK3A, HES6, IGF2BP3, IZUMO1R, KCTD13, KIF11, KLHL14, LAMP1, LPXN, MRPS30, N4BP2L2, NFIL3, PPP2R1A, PRPF19, PTPDC1, PTPRB, PTPRK, RYR1, SKI, SLC39A4, SLC9A4, SNRPD2, SNX25, SPTY2D1, SYVN1, TTBK2, TUBA1B, UBAP2, UGT2B11, USP46, UTRN, VGF

Column: NIHMS1554664-supplement-Sup_DataSet_5.xlsx-GO_MS-Unnamed_132
Caption: top of the list by performing an incremental enrichment analysis (Methods, see Supplementary Data 4–**5**)  Supplementary Data 5 Gene ontologies of brain disorder risk genes based on cMAGMA
Genes (41): ACVR1C, ADM, ANXA2, AS3MT, CAV2, CENPH, CYP4F12, EHD1, EIF4G2, ENKD1, EPHB1, EYA3, F11R, FASTKD4, FOXRED1, GJA1, GRM1, HNRNPK, HOXD13, IFT56, IL40, IMPACT, INO80, KAT2A, KCNE1, KCNJ11, KIF20B, LIMD1, MBP, MRPS27, MYO6, NPM1, OPCML, PIN1, PLPP3, PPM1E, PRDM15, SYMPK, TAF12, TRIM29, UBE2D3

Column: NIHMS1554664-supplement-Sup_DataSet_5.xlsx-GO_MS-Unnamed_133
Caption: top of the list by performing an incremental enrichment analysis (Methods, see Supplementary Data 4–**5**)  Supplementary Data 5 Gene ontologies of brain disorder risk genes based on cMAGMA
Genes (41): AMBRA1, ARFGEF2, CAV1, CDC25C, CDKN1A, CKAP5, CNTN2, CNTNAP4, COL1A1, COPS5, CSNK1A1, CYP4F3, DDX6, E2F8, FSCN3, HECW2, ITPR1, KIF1C, KLHDC8B, NCBP1, NR6A1, NTRK1, OTX2, P2RX2, PEX19, PROM2, PTPRN2, RDX, RORC, SLC11A2, SLC1A2, SLC9A9, SMARCA5, SNRPB, SPN, STYXL1, TNRC18, TRPV1, WFS1, XPC, ZYX

Column: NIHMS1554664-supplement-Sup_DataSet_5.xlsx-GO_MS-Unnamed_134
Caption: top of the list by performing an incremental enrichment analysis (Methods, see Supplementary Data 4–**5**)  Supplementary Data 5 Gene ontologies of brain disorder risk genes based on cMAGMA
Genes (40): AIP, AQP1, BAIAP2, BRINP2, CBL, CYP4A11, DRD3, DUSP3, EFNA5, EGF, FBXW7, FOXH1, GTF3C5, HSPB1, KCNIP1, KIF1A, KPNA1, MSX1, MYF6, NPTN, NTRK1, PI4K2A, PTCH1, RFX5, RIOK1, RIPK3, RPL35, SATB1, SELL, SNRPB2, SOX15, STRN3, SYNJ1, TBCC, TIAM1, USP42, VPS29, XPC, ZMIZ2, ZNF143

Column: NIHMS1554664-supplement-Sup_DataSet_5.xlsx-GO_MS-Unnamed_135
Caption: top of the list by performing an incremental enrichment analysis (Methods, see Supplementary Data 4–**5**)  Supplementary Data 5 Gene ontologies of brain disorder risk genes based on cMAGMA
Genes (42): AKR1C3, ANAPC15, BCL2L2, CAMKK2, CDK5R1, DNAH8, ECD, FNBP1L, FNIP1, GHRL, GLI1, GRIP1, GRK4, HNRNPR, KAT6B, KCNA4, MAP1S, MAPK13, MARVELD1, MESP1, MRPL3, MYO5A, NECTIN1, NFIB, NKX3-2, NOBOX, PLPP3, PLPPR3, PPP1CC, PTH, RAB11B, RAB5B, RHEB, RNF149, RPS6, RUVBL2, SYCP3, TOP1, TRPV1, UGT1A9, WNT4, ZEB1

Column: NIHMS1554664-supplement-Sup_DataSet_5.xlsx-GO_MS-Unnamed_136
Caption: top of the list by performing an incremental enrichment analysis (Methods, see Supplementary Data 4–**5**)  Supplementary Data 5 Gene ontologies of brain disorder risk genes based on cMAGMA
Genes (42): ALPL, ATP5F1B, BIRC2, BRCA2, CAMSAP1, CCT3, CD81, CLEC3B, DDX54, FBP2, GALNTL5, GJA1, GP1BA, IFNA14, KATNA1, KCNB1, KCNJ14, KCNMA1, KIF25, LPAR1, MIS18A, MORF4L1, MYH6, MYOZ1, NR6A1, PAXIP1, PRKAG2, PRPF19, PSD3, RAB1A, RAB35, RALY, RASAL1, RPLP1, SAFB2, SP2, SPTBN1, TCF7L2, THEM5, UGT1A1, VPS16, WNK4

Column: NIHMS1554664-supplement-Sup_DataSet_5.xlsx-GO_MS-Unnamed_137
Caption: top of the list by performing an incremental enrichment analysis (Methods, see Supplementary Data 4–**5**)  Supplementary Data 5 Gene ontologies of brain disorder risk genes based on cMAGMA
Genes (40): ACSL5, APOA2, ATIC, BABAM2, BHLHE41, BPNT1, CHAF1B, DPEP3, FOLR1, GDF9, GRM1, HCLS1, HEPACAM2, HK1, HTRA2, IFNA17, KCNK4, LILRB2, LRFN2, LSAMP, MAS1, MTA2, NACC2, PNPT1, PPARD, PRKCG, PTMA, PYHIN1, RAB23, RBM42, RPS13, RYR3, SPIN1, SPTAN1, TBL2, TEKT3, THAP11, TUBGCP2, UBE4A, UGT1A8

Column: NIHMS1554664-supplement-Sup_DataSet_5.xlsx-GO_MS-Unnamed_138
Caption: top of the list by performing an incremental enrichment analysis (Methods, see Supplementary Data 4–**5**)  Supplementary Data 5 Gene ontologies of brain disorder risk genes based on cMAGMA
Genes (41): ACP6, ADGRG6, AMBRA1, CAV3, CBL, CD1A, CENPP, CITED2, CLIP1, CYP2B6, DNM1, EML2, EYA3, GIP, HNRNPU, IDH1, KCNB2, MAP2K2, MAPK14, MIF, MRPL19, MYO1C, NPTN, NSRP1, NTNG2, PADI4, PKN1, PPFIBP1, RTN4RL1, SENP2, SLC25A27, SNX3, SSB, STAT3, TAF4, TCF7L2, TGFBR1, TOM1L1, TRIM16, UGT1A10, ZCCHC9

Column: NIHMS1554664-supplement-Sup_DataSet_5.xlsx-GO_MS-Unnamed_139
Caption: top of the list by performing an incremental enrichment analysis (Methods, see Supplementary Data 4–**5**)  Supplementary Data 5 Gene ontologies of brain disorder risk genes based on cMAGMA
Genes (40): ALPG, ANAPC11, CACNA2D1, CHMP3, CHRNB2, COL1A2, CORO1C, CYP2F1, DGKI, DNAJC8, DYNLRB1, EIF2AK4, F11R, FASTKD1, FIG4, GTF2E1, HDAC2, ILKAP, KIF3A, KIRREL1, KLF13, LRP5, LRRC55, MAN2A1, MBP, NCS1, OLA1, PFDN5, POU4F2, PRKDC, PSMC2, PSMD9, PTK7, RTN4RL2, SLC26A6, SOX6, SVIL, TERT, TESK1, TRIM28

Column: NIHMS1554664-supplement-Sup_DataSet_5.xlsx-GO_MS-Unnamed_140
Caption: top of the list by performing an incremental enrichment analysis (Methods, see Supplementary Data 4–**5**)  Supplementary Data 5 Gene ontologies of brain disorder risk genes based on cMAGMA
Genes (41): ACTG1, ACY1, ALPI, AQP1, BATF3, CABP1, CERT1, FAR1, FLI1, GTF3C6, H4C16, HNRNPD, HTRA1, IL12B, INPP5K, KCNH8, KCTD10, KLC1, LIN7A, LY6K, LYN, MAP1B, METTL16, MYF6, NRN1L, P3H4, PLEK, PRKAA2, RARA, RBBP4, SETX, SOX17, TESK1, THY1, TOPORS, TTBK2, UNC13B, USF1, USP8, VEGFA, ZFPM2

Column: NIHMS1554664-supplement-Sup_DataSet_5.xlsx-GO_MS-Unnamed_141
Caption: top of the list by performing an incremental enrichment analysis (Methods, see Supplementary Data 4–**5**)  Supplementary Data 5 Gene ontologies of brain disorder risk genes based on cMAGMA
Genes (41): AGRP, ATP1A1, BAZ1A, CCNT1, CNOT6L, CYP2A13, DMRTC2, FSHB, GHR, GOLPH3, H3-3A, HHEX, INS, JPH3, KCNB1, KCNQ3, KIF18B, KRT18, LNPEP, LSM8, MAPK7, MMS19, MRPL37, MYF5, NCOA3, NEUROD1, PDPN, PDXP, PEX2, PLEKHA1, PLET1, PTPRA, RYR3, SH3GL2, SP7, SYT11, TUBGCP3, UGT1A7, USO1, USP5, UVRAG

Column: NIHMS1554664-supplement-Sup_DataSet_5.xlsx-GO_MS-Unnamed_142
Caption: top of the list by performing an incremental enrichment analysis (Methods, see Supplementary Data 4–**5**)  Supplementary Data 5 Gene ontologies of brain disorder risk genes based on cMAGMA
Genes (40): ANP32A, ARAP1, BRSK1, CD55, CNOT2, CTNND1, DIAPH3, DNMT3L, DVL1, ELOVL2, HNRNPU, IQCF5, KCNJ12, LPIN3, MAP2K2, MED7, MTUS2, NEURL1, NFXL1, P2RY11, PARK7, PDE4D, PPARG, PRLR, PTPN13, RFTN2, RIPK3, RNF8, SMAD3, SNRPN, SUGT1, SYNJ1, TIMMDC1, TNS2, TOP1, TRERF1, UBASH3B, UGT1A4, VPS72, VSNL1

Column: NIHMS1554664-supplement-Sup_DataSet_5.xlsx-GO_MS-Unnamed_143
Caption: top of the list by performing an incremental enrichment analysis (Methods, see Supplementary Data 4–**5**)  Supplementary Data 5 Gene ontologies of brain disorder risk genes based on cMAGMA
Genes (38): ATP1A1, ATP6V0E1, BMP5, CAPZA1, CCDC69, CENPW, CHRNB2, CRK, CYP2A7, DACT1, ERCC3, FAM162A, FBXO9, FEZF2, FGF1, FSCN2, IQCF6, IQGAP1, JUNB, KCNK12, KIF2C, MACF1, MED20, MIDEAS, MYH8, MYOD1, NTNG2, PAK4, PPM1K, PPP1R3D, RAB11FIP2, SERPINF1, SKIC8, SLC24A2, SULT1A3, TGFBR2, TRPV4, ZMIZ1

Column: NIHMS1554664-supplement-Sup_DataSet_5.xlsx-GO_MS-Unnamed_144
Caption: top of the list by performing an incremental enrichment analysis (Methods, see Supplementary Data 4–**5**)  Supplementary Data 5 Gene ontologies of brain disorder risk genes based on cMAGMA
Genes (38): ACAP2, ACTA2, ARHGEF2, ARPC3, CAMTA1, CASP3, CEBPG, ESPN, FBXL4, HMGB2, KCND2, KLHL9, LSM7, LYPD2, MAEL, MAP3K10, MRNIP, MTMR14, MYH10, MYH8, NASP, NKX6-1, NPTN, OXCT2, PARN, RPS2, RUSC1, SKI, SLC25A36, SMTNL1, SOX4, STC2, SUPT4H1, TFEB, TSC1, TUBA4A, VASN, WNT3

Column: NIHMS1554664-supplement-Sup_DataSet_5.xlsx-GO_MS-Unnamed_145
Caption: top of the list by performing an incremental enrichment analysis (Methods, see Supplementary Data 4–**5**)  Supplementary Data 5 Gene ontologies of brain disorder risk genes based on cMAGMA
Genes (37): BATF, BTRC, BYSL, C6orf89, CDC25A, CDCA3, CHP1, CUL9, CX3CR1, DLC1, DNAJC6, EYA3, GHRL, GLRX3, GRIN2C, GTF2F1, HACD2, IMPA1, IQCF3, KCNH7, LATS1, LRP5, LSM4, POGZ, PRDM9, RAD51C, RPS2, RXFP2, SH3GL1, SLC9B2, SNX4, SVIP, TFDP2, TPT1, TUBGCP6, WNT5A, ZNF217

Column: NIHMS1554664-supplement-Sup_DataSet_5.xlsx-GO_MS-Unnamed_146
Caption: top of the list by performing an incremental enrichment analysis (Methods, see Supplementary Data 4–**5**)  Supplementary Data 5 Gene ontologies of brain disorder risk genes based on cMAGMA
Genes (38): AAR2, ADCY1, BAG5, CDK5RAP3, CHAMP1, COL14A1, DUSP7, ERG, FAF2, FNTA, HORMAD1, HSD17B4, INO80, KMT2B, LRRC26, LTC4S, MAX, MFN2, MMP17, MYH11, MYH4, NDUFAF2, NEDD9, OVOL1, PIKFYVE, PLXNA1, PRKAB2, PSMC3, PTK7, SCYL1, SEPTIN4, SHANK1, SPPL3, SWAP70, TOB1, USF1, USP4, VCAM1

Column: NIHMS1554664-supplement-Sup_DataSet_5.xlsx-GO_MS-Unnamed_147
Caption: top of the list by performing an incremental enrichment analysis (Methods, see Supplementary Data 4–**5**)  Supplementary Data 5 Gene ontologies of brain disorder risk genes based on cMAGMA
Genes (36): ABRAXAS1, C1QBP, CASP3, CCT2, CENPN, COL3A1, CREB3L1, EIF4A3, EIF4G1, FANCD2, FOXP1, GPX1, HOXB13, KNSTRN, MEN1, MRPS15, MYBPC1, MYO18B, NOS3, OPRM1, PPM1M, PRC1, PSMB6, PTPN22, RAET1G, RAF1, RALY, RPS6KB1, SHANK2, SKP1, SLC24A3, SLC30A2, SNRPA1, SP3, STEAP3, VEGFA

Column: NIHMS1554664-supplement-Sup_DataSet_5.xlsx-GO_MS-Unnamed_148
Caption: top of the list by performing an incremental enrichment analysis (Methods, see Supplementary Data 4–**5**)  Supplementary Data 5 Gene ontologies of brain disorder risk genes based on cMAGMA
Genes (36): ABCA1, ARL8B, BOD1, CAMK2N1, CENPV, CSNK1A1, DYNC1H1, EPB41L5, EPHA2, EXOC8, HDAC5, IFI16, ING2, KCNQ5, KIF1C, MAN2A1, MBD5, MIF, MPV17, NR1D1, NT5C3B, PAXBP1, PRKAA1, PRKAR1A, PRMT7, RELA, ROCK2, SLC30A8, SNF8, SPRN, STAM2, STC1, STXBP4, UBLCP1, WASF1, WNT2B

Column: NIHMS1554664-supplement-Sup_DataSet_5.xlsx-GO_MS-Unnamed_149
Caption: top of the list by performing an incremental enrichment analysis (Methods, see Supplementary Data 4–**5**)  Supplementary Data 5 Gene ontologies of brain disorder risk genes based on cMAGMA
Genes (35): AKT1, ANXA1, ATP6V0D1, CA3, CDK8, CDT1, CERT1, DDX25, DISC1, DUSP3, ESRRA, GPC2, GPD2, GPER1, IRF3, KCNIP4, KHDC4, LDLRAD4, LPIN1, MTUS1, NDUFS7, PADI2, PHIP, PLA2G4B, PSRC1, PTK7, RET, RNF7, RUNX1, SERBP1, SLC30A3, SRC, TOPBP1, TRIM44, TTC23L

Column: NIHMS1554664-supplement-Sup_DataSet_5.xlsx-GO_MS-Unnamed_150
Caption: top of the list by performing an incremental enrichment analysis (Methods, see Supplementary Data 4–**5**)  Supplementary Data 5 Gene ontologies of brain disorder risk genes based on cMAGMA
Genes (36): ACP2, ADAM19, ATP4B, CALM3, CDC16, CDCA5, CGN, CHAF1A, CRIPTO, CTBP1, CTNNBL1, DSTYK, HAND1, HOOK1, HSPA9, HTD2, HTRA2, INSM1, ITGA4, MAP10, NPNT, PDLIM5, PDP1, PPIB, PRKAR1A, RPS11, SIN3B, SNX17, SPRED1, STMN1, STMN3, STXBP4, USP4, UVSSA, ZBTB16, ZBTB7B

Column: NIHMS1554664-supplement-Sup_DataSet_5.xlsx-GO_MS-Unnamed_151
Caption: top of the list by performing an incremental enrichment analysis (Methods, see Supplementary Data 4–**5**)  Supplementary Data 5 Gene ontologies of brain disorder risk genes based on cMAGMA
Genes (36): ABTB1, APC, ARHGAP18, ARID1A, ATF2, CHMP3, CHMP7, CYP2A6, DCLK1, DDX6, EFNA4, ENDOG, FBP1, GABRG1, HES3, HNF1A, KCNK18, KIF1A, LIMS1, MAP2K6, MIS12, MYO1A, MYO1C, NUP62, PCDH12, PKNOX1, PLK1, PRKAR2A, RBM17, RNF168, RPL13A, RTN4, SMARCA4, SPOCD1, TAL1, TMPRSS3

Column: NIHMS1554664-supplement-Sup_DataSet_5.xlsx-GO_MS-Unnamed_152
Caption: top of the list by performing an incremental enrichment analysis (Methods, see Supplementary Data 4–**5**)  Supplementary Data 5 Gene ontologies of brain disorder risk genes based on cMAGMA
Genes (35): ADCK2, ADORA1, AGTPBP1, CCR5, CYP7A1, DDB1, EGFR, FCHSD1, FOSL1, FRMD4B, GLI1, GMEB1, HTRA2, INPPL1, KCNJ11, LY6L, MAP1S, METAP1, MMP8, MYOD1, PARK7, PDXP, PLEKHB2, PPP1R1A, PRMT2, PRPF38A, PSMD14, RPL11, SMAD3, STAT6, TBX3, TERF1, UBB, WNT5A, ZPR1

Column: NIHMS1554664-supplement-Sup_DataSet_5.xlsx-GO_MS-Unnamed_153
Caption: top of the list by performing an incremental enrichment analysis (Methods, see Supplementary Data 4–**5**)  Supplementary Data 5 Gene ontologies of brain disorder risk genes based on cMAGMA
Genes (33): ATP5PB, AUP1, CAMSAP1, CASP3, CCNB1, CCND1, CD207, CGA, CRK, E2F8, FN1, GRM2, H3-4, HES1, KLHL24, MED27, MICAL3, MKI67, NR2F1, NTPCR, PARP11, PHB1, PIP4P1, PTH1R, RAB11FIP5, RPL7A, SERBP1, SIN3A, SLC24A5, SMAD1, SRPK2, TNP1, ZNF281

Column: NIHMS1554664-supplement-Sup_DataSet_5.xlsx-GO_MS-Unnamed_154
Caption: top of the list by performing an incremental enrichment analysis (Methods, see Supplementary Data 4–**5**)  Supplementary Data 5 Gene ontologies of brain disorder risk genes based on cMAGMA
Genes (33): ACRBP, ACTR3, AMHR2, ATM, CBL, CDK7, CENPX, CEP350, CHMP4A, EN1, EPHA4, GRIK2, GRIN2C, HDHD2, HTRA3, HYAL1, KCNMB2, KIF5B, MYPOP, PMF1, PRIMPOL, RHOU, RIPK3, RPS8, SH3GLB2, SOS1, SYNCRIP, SYTL2, TUBA1A, TUBGCP2, USP34, VAMP8, WDR81

Column: NIHMS1554664-supplement-Sup_DataSet_5.xlsx-GO_MS-Unnamed_155
Caption: top of the list by performing an incremental enrichment analysis (Methods, see Supplementary Data 4–**5**)  Supplementary Data 5 Gene ontologies of brain disorder risk genes based on cMAGMA
Genes (33): AJUBA, BCL9, CHMP1B, CLIP1, CNOT12, CTNNB1, DSN1, EPB41L5, FOXH1, FOXP1, GNG3, GPER1, GPR27, HEY2, HNRNPA1, IFI16, IRAK2, KNL1, MAK, MFN2, NHLH2, NT5DC2, PDCL3, PDGFD, PITPNM1, RPS27A, SET, SLC9A8, TENT2, TMEM59, TMEM88, TTLL4, WNT10B

Column: NIHMS1554664-supplement-Sup_DataSet_5.xlsx-GO_MS-Unnamed_156
Caption: top of the list by performing an incremental enrichment analysis (Methods, see Supplementary Data 4–**5**)  Supplementary Data 5 Gene ontologies of brain disorder risk genes based on cMAGMA
Genes (32): AKT3, CAMK1, CCT8L2, CDK5, COG7, DHX9, DUSP5, EGLN1, ELAPOR1, EPB41L5, FADD, FOXM1, FOXS1, GLE1, HEYL, ITGB6, LEPR, LRG1, MCM9, MYO1G, NRL, PLCB3, POLR2D, PTPN9, SPIDR, SUMO1, TAF6L, TEX12, TPCN2, TRH, TTLL9, UBB

Column: NIHMS1554664-supplement-Sup_DataSet_5.xlsx-GO_MS-Unnamed_157
Caption: top of the list by performing an incremental enrichment analysis (Methods, see Supplementary Data 4–**5**)  Supplementary Data 5 Gene ontologies of brain disorder risk genes based on cMAGMA
Genes (32): ALDOA, CASP7, CAVIN2, CBFA2T3, CDK5RAP2, CDKN1B, CDKN2AIP, CHST11, CNGA1, DDN, DIS3L2, EPS8, FBXO5, FSHR, H2AZ1, HAUS8, ITGA4, LAMTOR2, NANP, NEK6, NFE2L2, PPA2, PRKCE, RAB29, RGS2, ROCK2, SERPINE2, SF3B6, SLC30A7, SRSF1, TAL1, TMUB1

Column: NIHMS1554664-supplement-Sup_DataSet_5.xlsx-GO_MS-Unnamed_158
Caption: top of the list by performing an incremental enrichment analysis (Methods, see Supplementary Data 4–**5**)  Supplementary Data 5 Gene ontologies of brain disorder risk genes based on cMAGMA
Genes (32): ACTN4, ACVR1, ATF7IP, CNOT9, CREB3L2, ERN2, HMGCL, IKBIP, ITGAM, JAGN1, KCNU1, KDM5B, KIF12, KIF3A, LEMD3, MPP7, NCAPD3, NKX2-1, PARK7, PFKFB3, PPP3CA, PTPN6, RAPSN, REL, RPS15, S100A9, SLC26A8, TBX20, TNIP2, TRA2B, VPS4B, WLS

Column: NIHMS1554664-supplement-Sup_DataSet_5.xlsx-GO_MS-Unnamed_159
Caption: top of the list by performing an incremental enrichment analysis (Methods, see Supplementary Data 4–**5**)  Supplementary Data 5 Gene ontologies of brain disorder risk genes based on cMAGMA
Genes (32): ADRA1B, ATP1A1, BRIP1, CCNH, DRD3, EDEM3, EFNA1, FHL2, ITGB1, JUND, KCNC2, MTFR1L, MTMR6, NEK9, NETO1, NEUROD1, NFIL3, PLEKHM2, PPM1D, PRKAB1, PRRX1, PTEN, RNF8, RPL32, SLC12A8, SMAD2, SPAG8, STK11, TRAPPC12, TSHZ2, TUBG1, WDR33

Column: NIHMS1554664-supplement-Sup_DataSet_5.xlsx-GO_MS-Unnamed_160
Caption: top of the list by performing an incremental enrichment analysis (Methods, see Supplementary Data 4–**5**)  Supplementary Data 5 Gene ontologies of brain disorder risk genes based on cMAGMA
Genes (32): AHSP, ANK3, APBB1, AQP1, C2CD2L, CCR6, CD14, CYCS, DDX4, ERCC3, F2RL2, FIGLA, GATA4, HNRNPK, KIF13A, MAP1B, METTL14, MFAP4, MFN2, NRP2, PRPF4, RAB32, RBM26, RNF19B, RPL22, SASH1, SMARCC1, TAF4, TAOK3, TGFB3, TMEM9, YES1

Column: NIHMS1554664-supplement-Sup_DataSet_5.xlsx-GO_MS-Unnamed_161
Caption: top of the list by performing an incremental enrichment analysis (Methods, see Supplementary Data 4–**5**)  Supplementary Data 5 Gene ontologies of brain disorder risk genes based on cMAGMA
Genes (31): ADCY5, CAVIN4, CENPS, CIDEA, CREB1, FBXO5, GRIK2, HNRNPU, IL10, IQGAP1, MAP3K7, MRPS14, MYO7A, NCBP1, NETO1, OTX2, PACRG, PARK7, PCLAF, POU3F2, PPP1CA, PYGO2, RPS3A, RRAGC, SELENOS, SLC35D1, TRIM28, TWF1, UCHL5, WDR35, WNT10B

Column: NIHMS1554664-supplement-Sup_DataSet_5.xlsx-GO_MS-Unnamed_162
Caption: top of the list by performing an incremental enrichment analysis (Methods, see Supplementary Data 4–**5**)  Supplementary Data 5 Gene ontologies of brain disorder risk genes based on cMAGMA
Genes (31): AMHR2, BAG3, BRSK2, CAVIN3, CCSAP, CDC20, ECE1, EID2, FOXO3, GNGT2, HAND2, HTR3A, MAP3K10, MAPK14, MTRF1, NDUFB3, NR5A1, NR5A2, NSD1, NUMA1, OTUD3, PPIL1, QKI, REEP2, RHOU, RPL37, RUVBL1, SLC30A8, SSH2, SSH3, WT1

Column: NIHMS1554664-supplement-Sup_DataSet_5.xlsx-GO_MS-Unnamed_163
Caption: top of the list by performing an incremental enrichment analysis (Methods, see Supplementary Data 4–**5**)  Supplementary Data 5 Gene ontologies of brain disorder risk genes based on cMAGMA
Genes (31): ARHGEF2, ATP6V0B, BUB3, CAST, CCDC62, CDK4, CRTAP, ECE1, ETF1, FAM89B, G6PC3, GHRH, KIF14, MTUS2, NDUFA8, NUSAP1, PDP2, PNRC1, PRRT2, RNF38, S1PR1, SMAD2, SOX17, STK38, SWI5, TBP, TGS1, TP53I13, TRPV6, ZFP90, ZNF143

Column: NIHMS1554664-supplement-Sup_DataSet_5.xlsx-GO_MS-Unnamed_164
Caption: top of the list by performing an incremental enrichment analysis (Methods, see Supplementary Data 4–**5**)  Supplementary Data 5 Gene ontologies of brain disorder risk genes based on cMAGMA
Genes (31): APAF1, BUD13, CAB39, CCND3, CCT8, DDB1, DOCK7, EME1, FOXF2, GTF2A1, IMPA2, INSR, JUN, KCNJ4, KIF23, LPL, MESP1, MICU2, MYBL1, NAP1L5, PNLDC1, PPP1R3B, PSMC3IP, PSRC1, RNF139, SLIRP, SPP1, STX12, SYF2, TTK, USP35

Column: NIHMS1554664-supplement-Sup_DataSet_5.xlsx-GO_MS-Unnamed_165
Caption: top of the list by performing an incremental enrichment analysis (Methods, see Supplementary Data 4–**5**)  Supplementary Data 5 Gene ontologies of brain disorder risk genes based on cMAGMA
Genes (31): ARRB1, CCNB2, CHRM1, DAND5, DBR1, EXOC2, FEN1, GPAM, IFIT2, KIF18A, NAV1, NEK2, NEK3, NME5, NT5C3B, OSBPL9, PDZD8, PHOSPHO1, PPARA, RARA, RGS19, SNAPC4, SOX12, SSX2IP, STAT6, TADA3, TNFAIP3, TTN, TUBGCP4, UCP2, VIP

Column: NIHMS1554664-supplement-Sup_DataSet_5.xlsx-GO_MS-Unnamed_166
Caption: top of the list by performing an incremental enrichment analysis (Methods, see Supplementary Data 4–**5**)  Supplementary Data 5 Gene ontologies of brain disorder risk genes based on cMAGMA
Genes (31): ARID1A, CD46, CDH5, CLU, CSN3, ERN1, FBXO43, FMNL2, GFI1B, GHR, HNRNPD, HOOK1, IL12A, MITF, MSX2, MTIF3, NR0B2, PLPP2, PPM1E, PRNP, RAC1, RNF146, RPL7, SEMA4C, SLC39A13, SMAD3, SMAD5, TSPYL6, TTLL7, TTPA, VAMP8

Column: NIHMS1554664-supplement-Sup_DataSet_5.xlsx-GO_MS-Unnamed_167
Caption: top of the list by performing an incremental enrichment analysis (Methods, see Supplementary Data 4–**5**)  Supplementary Data 5 Gene ontologies of brain disorder risk genes based on cMAGMA
Genes (31): ALPK3, BCL6, CEP89, CNN3, CTDSP2, DNAJB1, E2F7, FBXL5, HDAC3, KIF20A, LMTK3, LRPPRC, MAL, MESP2, NCK1, NKX3-1, NSG1, NSMCE2, OPTN, PENK, PKD2, PRKCB, RGS14, RMI1, RPL7A, SERP1, SULF1, TNP2, TPGS2, VPS4B, ZCRB1

Column: NIHMS1554664-supplement-Sup_DataSet_5.xlsx-GO_MS-Unnamed_168
Caption: top of the list by performing an incremental enrichment analysis (Methods, see Supplementary Data 4–**5**)  Supplementary Data 5 Gene ontologies of brain disorder risk genes based on cMAGMA
Genes (30): APC, CAV3, CD274, CDC25C, CYP19A1, FAM170B, GRM5, IAPP, MCMDC2, MMP19, MTF1, PIM1, PLS1, PPARG, PPM1D, PTPN2, PTPRF, RPS7, SCAF11, SCGB1A1, SLC12A7, SMAD3, SP2, TAF1D, TH, TJP2, TRIM54, UBE2B, USP4, WASF2

Column: NIHMS1554664-supplement-Sup_DataSet_5.xlsx-GO_MS-Unnamed_169
Caption: top of the list by performing an incremental enrichment analysis (Methods, see Supplementary Data 4–**5**)  Supplementary Data 5 Gene ontologies of brain disorder risk genes based on cMAGMA
Genes (31): ADIPOQ, CEP162, CNOT12, CTDNEP1, CTTNBP2NL, DRC9, F11R, FBXW5, GNA13, GSG1L, H1-8, HPSE, KIF11, LHCGR, LRP1, NR3C1, PRNP, RIPK1, SCARA5, SNRPF, SNX19, SOCS2, TAF10, TGFB3, THAP11, TNFSF10, TRIAP1, TRIM22, TRIM67, ZNF292, ZNF703

Column: NIHMS1554664-supplement-Sup_DataSet_5.xlsx-GO_MS-Unnamed_170
Caption: top of the list by performing an incremental enrichment analysis (Methods, see Supplementary Data 4–**5**)  Supplementary Data 5 Gene ontologies of brain disorder risk genes based on cMAGMA
Genes (31): ABCF3, ADRA1A, ARL3, CCZ1, CLDN5, GNA13, GRM5, JUNB, LITAF, M1AP, MACROH2A1, MAFA, MAP2K5, MAP7, MORC1, MTERF4, NFE2, NT5DC1, OLR1, PER2, RAD23B, RBP4, RGS14, RPS3, SLC39A5, SMAD3, STAT3, TAF7, TEK, TIPRL, USP19

Column: NIHMS1554664-supplement-Sup_DataSet_5.xlsx-GO_MS-Unnamed_171
Caption: top of the list by performing an incremental enrichment analysis (Methods, see Supplementary Data 4–**5**)  Supplementary Data 5 Gene ontologies of brain disorder risk genes based on cMAGMA
Genes (31): ACVR1C, ATM, CCT7, CLTA, HOXB8, IDH1, IL13, ITPKA, KASH5, KIF20B, KLF13, KRT13, LCK, NAA16, NLGN1, PAX5, PBX3, PDCD10, PRUNE1, RDH10, ROPN1B, SLC8A1, SORBS3, SPTY2D1, SRRM4, STX5, TLR1, TRIM32, WBP2, ZFP36L1, ZNF205

Column: NIHMS1554664-supplement-Sup_DataSet_5.xlsx-GO_MS-Unnamed_172
Caption: top of the list by performing an incremental enrichment analysis (Methods, see Supplementary Data 4–**5**)  Supplementary Data 5 Gene ontologies of brain disorder risk genes based on cMAGMA
Genes (30): ACP7, BCL2L1, CD52, CENPE, DHH, DYNC1LI2, ENSA, FAU, GAS6, HOXB5, LPIN3, OPTN, P2RY1, PRKAR2A, PTK2B, RCOR2, RGMB, RNF113B, RPL29, SP7, SWSAP1, SYCE2, TBX2, TCF4, TSPYL5, VPS26A, VPS4B, WDR48, WNT1, WWOX

Column: NIHMS1554664-supplement-Sup_DataSet_5.xlsx-GO_MS-Unnamed_173
Caption: top of the list by performing an incremental enrichment analysis (Methods, see Supplementary Data 4–**5**)  Supplementary Data 5 Gene ontologies of brain disorder risk genes based on cMAGMA
Genes (31): AREL1, ATPAF1, BCL9L, BRCA2, CAT, CDK15, CPN2, CTNNB1, DNAH1, FOXB1, GABARAPL1, GHSR, GJD3, GNAT1, HOXB3, JUNB, LRP5, MRPS7, NLGN2, NOVA1, NPM1, P2RY1, PDZK1, PTP4A2, PTPN7, RFXAP, S100A11, TIRAP, TTLL4, WDR83, ZGPAT
